Paper: PMC2925356
Gene lists read by software from the paper's tables and supplementary files (Rummagene). Names were converted to human gene symbols, whatever the organism studied; row order is not kept.

Column: 1752-0509-4-104-S2.XLS-SuppTable1_txt-Gene
Caption: of a power-law allowing P-values to be estimated for nodes of any degree (Figure **2**)  Additional file 2Genes ranked according to differential entropy. All nodes of degree ≥ 10 are ranked according to significance of difierential entropy changes between metastatic and non-metastatic breast cancer (EMC data set). Columns label common gene symbol, the difference in entropy (metastatic minus non-metastatic, averaged over the 10 bootstraps), the degree of the node in the PIN, the estimated P-value and false discovery rate (FDR)  Click here for file
Genes (1887): A2M, AATF, ABCA1, ABCC9, ABI1, ABI2, ABL1, ACP1, ACP5, ACTA1, ACTA2, ACTB, ACTC1, ACTG1, ACTL6A, ACTN1, ACTN2, ACTN4, ACTR2, ACTR3, ACVR1, ACVR1B, ACVR2A, ACVR2B, ADAM12, ADAM15, ADAM17, ADAM9, ADAP1, ADD1, ADRB1, ADRB2, AFDN, AGT, AGTR1, AHR, AIMP1, AIMP2, AKAP13, AKAP5, AKAP9, AKT1, AKT2, AKTIP, ALB, AMPH, ANAPC2, ANAPC5, ANK1, ANK3, ANKRD28, ANP32A, ANXA2, ANXA6, AP1B1, AP1G1, AP2A2, AP2B1, AP2M1, AP3D1, APAF1, APBA1, APBB1, APC, APCS, APEX1, APLP1, APOB, APOE, APP, APPBP2, APPL1, AR, ARAF, ARF1, ARF6, ARHGAP1, ARHGDIA, ARHGEF11, ARHGEF2, ARHGEF6, ARHGEF7, ARID1A, ARIH2, ARL4D, ARNT, ARPC2, ARPC3, ARR3, ARRB1, ARRB2, ASCC2, ASH2L, ATF1, ATF2, ATF4, ATM, ATN1, ATP5F1C, ATP5MF, ATP6V1E1, ATR, ATRX, ATXN1, ATXN2, AURKA, AURKB, AXIN1, AXL, B2M, BACE1, BAD, BAG1, BAG6, BAIAP2, BARD1, BAX, BAZ1B, BCAP31, BCCIP, BCL10, BCL2, BCL2L1, BCL2L11, BCL3, BCL6, BCOR, BCR, BDKRB2, BET1L, BEX3, BGN, BID, BIN1, BIRC3, BIRC5, BLK, BLM, BLNK, BMAL1, BMI1, BMP2, BMP4, BMPR1A, BMPR1B, BMPR2, BMX, BRAF, BRCA1, BRCA2, BRD8, BRF1, BRMS1, BSG, BTBD2, BTK, BTRC, BUB1, BUB1B, C1QA, C1QBP, C3, CABIN1, CALM1, CALR, CAMK2A, CAMK2B, CAMK2D, CAMK2G, CANX, CAPN1, CAPNS1, CAPRIN1, CARM1, CASK, CASP1, CASP10, CASP2, CASP3, CASP4, CASP6, CASP7, CASP8, CASP9, CAST, CAV1, CBL, CBLB, CBX1, CBX3, CBX4, CBX5, CBX8, CCDC106, CCDC85B, CCL2, CCL5, CCL7, CCN2, CCNA1, CCNA2, CCNB1, CCNC, CCND1, CCND3, CCNE1, CCNH, CCNK, CCNT1, CCR1, CCR2, CCR3, CCR5, CCT2, CCT3, CCT4, CCT5, CCT6A, CCT7, CD19, CD2, CD247, CD28, CD2AP, CD36, CD3E, CD4, CD40, CD44, CD47, CD5, CD53, CD59, CD63, CD79A, CD79B, CD81, CD82, CD8A, CD9, CD93, CDC16, CDC20, CDC23, CDC25A, CDC25B, CDC25C, CDC27, CDC34, CDC37, CDC42, CDC45, CDC5L, CDC6, CDC7, CDH1, CDH2, CDH5, CDK2, CDK3, CDK4, CDK5, CDK5R1, CDK5RAP2, CDK6, CDK7, CDK8, CDK9, CDKN1A, CDKN1B, CDKN2A, CDKN2C, CDT1, CEACAM1, CEBPA, CEBPB, CEBPE, CEP70, CFL1, CFLAR, CFTR, CHAF1A, CHD3, CHD4, CHEK1, CHEK2, CHGB, CHM, CHMP1B, CHUK, CIB1, CIITA, CISH, CLP1, CLTC, CLU, CNKSR1, CNKSR2, CNOT7, CNTN1, CNTNAP1, COIL, COL17A1, COL1A1, COL1A2, COL2A1, COL3A1, COL4A1, COL4A2, COL4A3, COL4A4, COL4A5, COL4A6, COL7A1, COPA, COPB2, COPG1, COPG2, COPS2, COPS3, COPS4, COPS5, COPS6, COPS7A, COPS8, COXFA4L2, CPE, CPNE1, CPSF1, CPSF6, CR2, CREB1, CREBBP, CREM, CRK, CRKL, CRMP1, CRP, CRY1, CRYAA, CRYAB, CSF1R, CSF2RB, CSF3R, CSK, CSNK1A1, CSNK1D, CSNK1E, CSNK2A1, CSNK2A2, CSNK2B, CSTF2, CTBP1, CTBP2, CTCF, CTDP1, CTLA4, CTNNA1, CTNNB1, CTNND1, CTNND2, CTSB, CTSD, CTSG, CTSL, CTTN, CUL1, CUL4A, CUL5, CUX1, CXCR2, CXCR4, CYCS, CYFIP1, CYFIP2, CYTH2, DAB1, DAB2, DAG1, DARS1, DAXX, DAZAP2, DBF4, DCC, DCN, DCP1A, DCP2, DCTN1, DCTN2, DDB1, DDIT3, DDR1, DDX17, DDX24, DDX3X, DDX5, DES, DGKZ, DHX15, DHX9, DIABLO, DISC1, DLG1, DLG2, DLG3, DLG4, DLGAP1, DMD, DNAJA1, DNAJA3, DNAJB1, DNAJC8, DNM1, DNM2, DNMBP, DNMT1, DNMT3A, DNMT3B, DOK1, DPP4, DRAP1, DRD2, DRD3, DSP, DTNA, DTNB, DTX2, DVL1, DVL2, DVL3, DYNLL1, E2F1, E2F2, E2F3, E2F4, E2F5, EDF1, EEA1, EEF1A1, EEF1B2, EEF1D, EEF1E1, EEF1G, EFEMP2, EFNA1, EFNB1, EFNB2, EGF, EGFR, EGR1, EHMT2, EIF2AK2, EIF2B1, EIF2S1, EIF2S2, EIF3A, EIF3B, EIF3C, EIF3D, EIF3E, EIF3F, EIF3G, EIF3H, EIF3I, EIF3J, EIF3K, EIF4E, EIF4EBP1, EIF4G1, EIF5, EIF6, ELANE, ELAVL1, ELF1, ELK1, ELK3, ELN, ELOA, ELOA2, ELOB, ELOC, ELP1, EMD, ENAH, ENG, ENO2, EP300, EP400, EPB41, EPB41L1, EPB41L2, EPC1, EPHA2, EPHA4, EPHB1, EPHB2, EPN1, EPOR, EPRS1, EPS15, EPS8, ERBB2, ERBB3, ERBB4, ERBIN, ERC2, ERCC2, ERCC3, ERCC6, ERH, ESR1, ESR2, ETS1, ETS2, EVL, EVPL, EWSR1, EXOC4, EXOC7, EXOSC1, EXOSC10, EXOSC2, EXOSC4, EXOSC5, EXOSC7, EXOSC8, EXOSC9, EZH2, EZR, F10, F11R, F2, F2R, F2RL1, F5, F8, FADD, FAF1, FAM107A, FANCA, FANCC, FANCG, FAS, FASLG, FBL, FBLN1, FBLN2, FBN1, FBXW11, FBXW7, FCER1G, FCGR2A, FEN1, FES, FEZ1, FGA, FGF1, FGF2, FGF7, FGFR1, FGFR2, FGFR3, FGFR4, FGR, FHL2, FHL3, FHOD1, FKBP1A, FKBP4, FLII, FLNA, FLNC, FLT1, FLT4, FMR1, FN1, FNTA, FOS, FOXG1, FOXO1, FOXO3, FOXO4, FRS2, FRS3, FSHR, FTL, FUBP1, FURIN, FXR1, FXR2, FYB1, FYN, FZR1, GAB1, GAB2, GABARAP, GABARAPL2, GABPB1, GABRA1, GABRA2, GABRB2, GABRB3, GABRG2, GABRR1, GADD45A, GADD45B, GADD45G, GAK, GAPDH, GATA1, GATA2, GATA4, GBP2, GDF9, GDI1, GEMIN4, GET1, GFAP, GGA1, GGA2, GGA3, GHR, GIPC1, GIT1, GJA1, GLG1, GMNN, GNA11, GNA12, GNA13, GNA15, GNAI1, GNAI2, GNAI3, GNAO1, GNAQ, GNAS, GNAZ, GNB1, GNB2, GNB3, GNB5, GNG11, GNG12, GNG13, GNG3, GNG4, GNG5, GNG7, GNGT1, GOLGA2, GOLM1, GORASP1, GORASP2, GOSR1, GOSR2, GP1BA, GPRASP1, GPS1, GPS2, GRAP, GRAP2, GRB10, GRB14, GRB2, GRB7, GRIA1, GRIA2, GRIA4, GRIN1, GRIN2A, GRIN2B, GRIN2D, GRK2, GRK5, GRK6, GRM1, GRM5, GRN, GSE1, GSK3A, GSK3B, GSN, GTF2A1, GTF2B, GTF2E1, GTF2E2, GTF2F1, GTF2F2, GTF2H1, GTF2H2, GTF2H4, GTF2I, GTF3C1, GZMB, H1-1, H2AC18, H2AZ1, H2BC21, H3-4, HABP4, HAP1, HAX1, HBEGF, HCFC1, HCK, HCLS1, HDAC1, HDAC2, HDAC3, HDAC4, HDAC5, HDAC6, HDAC9, HES1, HGF, HGS, HIF1A, HIPK2, HIPK3, HLA-A, HLA-B, HLA-C, HLA-DRA, HLA-E, HLA-F, HLA-G, HMG20B, HMGA1, HMGB1, HMGB2, HMOX2, HNF1A, HNF4A, HNRNPA1, HNRNPC, HNRNPD, HNRNPH3, HNRNPU, HOMER1, HOOK2, HOXA9, HRAS, HSF1, HSP90B1, HSPA5, HSPA8, HSPB1, HSPB3, HSPD1, HSPE1, HSPG2, HSPH1, HTATSF1, HTR2A, HTR4, HTRA1, HTRA2, HUS1, IARS1, ICAM1, ID1, ID2, ID3, IFNAR1, IFNAR2, IGF1, IGF1R, IGF2, IGF2R, IGFBP3, IGFBP5, IGFBP7, IKBKB, IKBKE, IKBKG, IL16, IL1RAP, IL2RB, IL2RG, IL4R, IL6ST, IL7R, ILF3, ILK, IMMT, ING1, ING3, INHBA, INPP5D, INS, INSR, IQGAP1, IQGAP2, IRAK1, IRF3, IRS1, IRS2, ITGA2, ITGA2B, ITGA3, ITGA4, ITGA5, ITGA6, ITGA9, ITGAM, ITGAV, ITGB1, ITGB2, ITGB3, ITGB3BP, ITGB4, ITGB5, ITGB6, ITGB7, ITK, ITPR1, ITPR3, ITSN1, JAK2, JAK3, JUN, JUNB, JUND, JUP, KARS1, KAT2A, KAT2B, KAT5, KAT7, KCNA2, KCNA4, KCNJ12, KCNJ2, KCNQ1, KCTD20, KDM1A, KDR, KHDRBS1, KIAA0408, KIF1B, KIF5B, KIT, KLC1, KLF6, KLHL12, KLK2, KLK3, KMT2A, KNG1, KPNA1, KPNA2, KPNA3, KPNB1, KRAS, KRT15, KRT18, KRT19, KRT20, KRT8, L1CAM, LAMA1, LAMA4, LAMA5, LAMB1, LAMC1, LAPTM5, LARS1, LASP1, LAT, LCK, LCP2, LDB1, LDOC1, LEF1, LEPR, LGALS1, LIFR, LIMK1, LIMS1, LIN7A, LIN7B, LMNA, LMNB1, LMO2, LMO3, LPL, LRP1, LRP2, LRPAP1, LRPPRC, LRRC41, LSM1, LSM2, LSM3, LSM4, LSM5, LSM6, LSM7, LSM8, LUC7L2, LYN, LYST, MAD1L1, MAD2L1, MAF, MAFG, MAG, MAGEA11, MAGED1, MAGI1, MAGI2, MAP1A, MAP1B, MAP2, MAP2K1, MAP2K2, MAP2K3, MAP2K4, MAP2K6, MAP2K7, MAP3K10, MAP3K11, MAP3K14, MAP3K2, MAP3K3, MAP3K4, MAP3K5, MAP3K7, MAP3K8, MAP4K1, MAPK1, MAPK10, MAPK11, MAPK12, MAPK14, MAPK3, MAPK7, MAPK8, MAPK8IP1, MAPK8IP2, MAPK8IP3, MAPK9, MAPKAPK2, MAPKAPK5, MAPT, MARK1, MARK2, MARK3, MARK4, MATN2, MATR3, MAX, MBD1, MBD2, MBD3, MBIP, MBP, MCC, MCL1, MCM10, MCM2, MCM3, MCM4, MCM5, MCM6, MCM7, MCRS1, MDC1, MDFI, MDK, MDM2, MDM4, MEAF6, MED1, MED12, MED13, MED13L, MED14, MED15, MED16, MED17, MED21, MED22, MED23, MED24, MED26, MED28, MED31, MED4, MED6, MED7, MED8, MEF2A, MEF2C, MEF2D, MEIS1, MEN1, MEP1A, MEP1B, MET, MITF, MKNK1, MLH1, MLLT1, MME, MMP1, MMP14, MMP2, MMP3, MMP7, MMP9, MNAT1, MORF4L1, MORF4L2, MPDZ, MPHOSPH6, MPP3, MRE11, MRGBP, MS4A1, MSH2, MSH6, MSN, MST1R, MSX1, MSX2, MTA1, MTA2, MTCL1, MTIF2, MTOR, MTREX, MUC1, MX1, MXD1, MYB, MYBBP1A, MYBL2, MYC, MYD88, MYH9, MYLK, MYO5A, MYO7A, MYOC, MYOD1, MYOG, NAPA, NBN, NCAM1, NCBP1, NCK1, NCK2, NCKAP1, NCOA1, NCOA2, NCOA3, NCOA6, NCOR1, NCOR2, NDC80, NDN, NEDD4, NEDD4L, NEDD8, NEDD9, NEFL, NEK1, NELFCD, NF1, NF2, NFE2, NFE2L2, NFKB1, NFKB2, NFKBIA, NFKBIB, NFKBIE, NFYA, NFYB, NGF, NGFR, NHERF1, NHERF2, NID1, NIF3L1, NKX2-1, NME1, NME2, NMI, NOL3, NONO, NOS1, NOS3, NOTCH1, NOTCH2, NPHS1, NPM1, NR0B2, NR2C2, NR2F1, NR2F2, NR3C1, NR4A1, NR5A1, NRAS, NRG1, NRIP1, NRP1, NRXN1, NSF, NSFL1C, NTAQ1, NTRK1, NTRK2, NTRK3, NUAK1, NUCLEOLIN, NUDT21, NUMA1, NUMB, NUP153, NUP214, NUP62, NUP98, NXF1, OCLN, OGT, OPRD1, OPRM1, ORC1, ORC2, ORC3, ORC4, ORC5, ORC6, P4HB, PABPC1, PACS1, PACSIN3, PAFAH1B1, PAFAH1B2, PAFAH1B3, PAK1, PAK2, PARD3, PARD6A, PARD6B, PARP1, PATJ, PAWR, PAX5, PAX6, PBX1, PBX2, PCBP1, PCBP2, PCF11, PCNA, PDCD2, PDCD6, PDCD6IP, PDE6D, PDGFB, PDGFRA, PDGFRB, PDHA1, PDIA3, PDLIM7, PDPK1, PDX1, PDZK1, PEA15, PEBP1, PECAM1, PELP1, PEX19, PEX5, PFDN1, PFKL, PFN1, PFN2, PGR, PHB1, PHC1, PHC2, PHYHIP, PIAS1, PIAS2, PIAS3, PIAS4, PICK1, PIK3CA, PIK3CD, PIK3CG, PIK3R1, PIK3R2, PIK3R3, PIM1, PIN1, PJA1, PKD1, PKD2, PKN1, PKNOX1, PKP2, PLA2G4A, PLAT, PLAU, PLAUR, PLCB1, PLCB3, PLCG1, PLCG2, PLD1, PLD2, PLEC, PLEKHF2, PLG, PLK1, PLN, PLSCR1, PMF1, PML, PNMA1, PNMA2, PNN, POLA1, POLA2, POLB, POLD1, POLD2, POLR1B, POLR1D, POLR1E, POLR1G, POLR2A, POLR2B, POLR2C, POLR2D, POLR2E, POLR2F, POLR2G, POLR2H, POLR2I, POLR2J, POLR2K, POLR2L, POU2F1, PPARA, PPARD, PPARG, PPARGC1A, PPBP, PPFIA1, PPFIA2, PPFIA3, PPIA, PPM1A, PPP1CA, PPP1CC, PPP1R8, PPP2CB, PPP2R1A, PPP2R1B, PPP2R5A, PPP3CA, PPP5C, PPP6C, PPP6R1, PPP6R2, PQBP1, PRKAA1, PRKACA, PRKAR1A, PRKAR2A, PRKCA, PRKCB, PRKCD, PRKCE, PRKCG, PRKCI, PRKCQ, PRKCZ, PRKD1, PRKDC, PRKG1, PRKN, PRLR, PRMT1, PRMT5, PRNP, PROC, PRPF8, PRRC2A, PRSS23, PRTN3, PSAP, PSEN1, PSEN2, PSMA1, PSMA2, PSMA3, PSMA4, PSMA5, PSMA6, PSMA7, PSMB1, PSMB2, PSMB3, PSMB4, PSMB5, PSMB6, PSMB7, PSMB8, PSMB9, PSMC1, PSMC2, PSMC3, PSMC5, PSMD1, PSMD11, PSMD12, PSMD13, PSMD3, PSMD6, PSMD7, PSME3, PSMF1, PTBP1, PTEN, PTGES3, PTK2, PTK2B, PTMA, PTN, PTPN1, PTPN11, PTPN12, PTPN13, PTPN2, PTPN6, PTPRC, PTPRE, PTPRF, PTPRJ, PTPRS, PURA, PXN, QKI, RAB11A, RAB1A, RAB27A, RAB3A, RAB3B, RAB4A, RAB5A, RAB6A, RAB8A, RABAC1, RABEP1, RABGEF1, RABGGTB, RAC1, RAC2, RACGAP1, RACK1, RAD1, RAD17, RAD23A, RAD50, RAD51, RAD52, RAD54B, RAD9A, RAF1, RALA, RALBP1, RALGDS, RAN, RANBP2, RANBP9, RANGAP1, RAP1A, RAP1GAP, RAP2A, RAPGEF1, RARS1, RASA1, RASAL2, RASSF1, RB1, RBBP4, RBBP5, RBBP7, RBBP8, RBL1, RBL2, RBM17, RBM8A, RBMX, RBP1, RBPJ, RBPMS, RBX1, RCC1, RCOR1, RDX, RECQL5, REL, RELA, RELB, REPS2, RERE, RFC1, RFC2, RFC4, RFC5, RFX1, RGS12, RGS16, RGS19, RGS2, RGS3, RGS7, RHOA, RHOG, RHOQ, RIBC2, RIMS1, RIMS2, RING1, RIPK1, RIPK2, RIT1, RNASEL, RNF11, RNF2, RNF41, RNPS1, ROCK1, ROCK2, RPA1, RPA2, RPGR, RPH3A, RPL30, RPL4, RPL5, RPL6, RPL8, RPLP1, RPS11, RPS13, RPS27A, RPS6KA1, RPS6KA3, RPS6KA5, RPS6KB1, RRAD, RRAS2, RSL1D1, RTN3, RTN4, RUNX1T1, RUNX2, RUNX3, RUVBL1, RUVBL2, RXRA, RXRB, RXRG, RYBP, RYR1, RYR2, S100A1, S100A10, S100A4, S100A8, S100B, SAFB, SAP30, SASH3, SAT1, SATB1, SCMH1, SCN5A, SCNN1B, SDC1, SDC2, SDC3, SDCBP, SEC16A, SELE, SELL, SERPINA1, SERPINA3, SERPINA5, SERPINB9, SERPINE1, SERPINF2, SERPING1, SET, SETDB1, SF1, SF3A1, SF3A2, SF3A3, SF3B1, SF3B2, SF3B3, SF3B4, SF3B5, SFN, SFPQ, SGK1, SGTA, SH2B2, SH2D1A, SH3BP2, SH3GL2, SH3GL3, SHANK1, SHANK2, SHB, SHBG, SHC1, SIAH1, SIAH2, SIN3B, SKI, SKIL, SKP2, SLC2A1, SLC2A4, SLC4A1, SLC9A1, SMAD1, SMAD2, SMAD3, SMAD4, SMAD5, SMAD6, SMAD7, SMAD9, SMARCA2, SMARCA4, SMARCA5, SMARCB1, SMARCC1, SMARCC2, SMARCD1, SMARCE1, SMC1A, SMC3, SMNDC1, SMURF1, SMURF2, SNAP23, SNAP25, SNAP29, SNCA, SNCAIP, SNIP1, SNRNP70, SNRPA1, SNRPB, SNRPB2, SNRPD1, SNRPD2, SNRPD3, SNRPE, SNRPG, SNRPN, SNTA1, SNTB1, SNTB2, SNW1, SNX1, SNX2, SNX6, SOCS1, SOCS3, SOCS6, SORBS1, SORBS3, SOS1, SOS2, SOX10, SP1, SP3, SPAG9, SPARC, SPEN, SPG21, SPI1, SPIB, SPN, SPP1, SPRY2, SPTA1, SPTAN1, SPTB, SPTBN1, SQSTM1, SRC, SREBF1, SREBF2, SREK1, SRF, SRPK1, SRRM1, SRSF1, SRSF2, SRSF3, SRSF4, SRSF7, SS18, SSRP1, STAM2, STAMBP, STAT1, STAT2, STAT3, STAT5A, STAT5B, STAT6, STAU1, STC2, STK11, STRAP, STRN4, STUB1, STX12, STX1A, STX3, STX4, STX5, STX6, STX7, STX8, STXBP1, STXBP2, SUB1, SUMO1, SUMO2, SUMO3, SUMO4, SUPT16H, SUPT3H, SUPT5H, SUPT7L, SUV39H1, SYK, SYN1, SYN2, SYNCRIP, SYNJ1, SYT1, TAB1, TAB2, TADA2A, TADA3, TAF1, TAF10, TAF11, TAF12, TAF15, TAF2, TAF4, TAF5, TAF5L, TAF6, TAF6L, TAF7, TAF9, TAL1, TANK, TAP1, TAPBP, TBC1D17, TBK1, TBL1X, TBP, TBPL1, TBXA2R, TCEA2, TCERG1, TCF12, TCF3, TCF4, TCP1, TDG, TDP2, TEC, TEK, TENT5A, TERF1, TERF2, TERF2IP, TERT, TF, TFAP2A, TFDP1, TFPI, TG, TGFA, TGFB1, TGFB2, TGFB3, TGFBR1, TGFBR2, TGFBR3, TGIF1, TGM2, TGS1, THAP1, THBS1, THRA, THRB, TIAM1, TJP1, TK1, TLE1, TLE5, TLN1, TLR2, TLR4, TNC, TNF, TNFAIP3, TNFRSF11A, TNFRSF14, TNFRSF1A, TNFRSF1B, TNFSF11, TNIP1, TNK2, TNNI3, TNNT1, TNPO1, TOB1, TOLLIP, TOM1L1, TOMM20, TOP1, TOP2A, TOP2B, TOPBP1, TP53, TP53BP1, TP53BP2, TP63, TP73, TPM1, TPM3, TRADD, TRAF1, TRAF2, TRAF3, TRAF3IP2, TRAF4, TRAF5, TRAF6, TRAP1, TRIB3, TRIM23, TRIM24, TRIM27, TRIM28, TRIM29, TRIM37, TRIP10, TRIP13, TRIP4, TRIP6, TRPC1, TRPC3, TRPC4, TRRAP, TSC1, TSC2, TSC22D4, TSG101, TSHR, TTF2, TTN, TTR, TUBA1A, TUBA3C, TUBA4A, TUBB, TUBB3, TUBG1, TXN, TYK2, TYROBP, U2AF1, U2AF2, UBA52, UBE2D2, UBE2E1, UBE2E3, UBE2I, UBE2L3, UBE3A, UBR5, UBTF, UCHL1, UNC119, UNC13B, UPF1, UPF2, UPF3B, USO1, USP7, USP8, USP9X, UTP14A, UTRN, VAMP2, VAMP3, VAMP7, VAMP8, VASP, VAV1, VAV2, VAV3, VCAM1, VCAN, VCL, VCP, VDAC1, VDR, VEGFA, VHL, VIM, VIPR1, VPS11, VPS72, VTI1B, VTN, VWF, WAS, WASF1, WASHC3, WASL, WBP11, WDR33, WDR77, WEE1, WRN, WT1, WWP1, WWP2, XIAP, XPA, XPO1, XRCC1, XRCC4, XRCC5, XRCC6, YAP1, YBX1, YEATS4, YES1, YTHDC1, YWHAB, YWHAE, YWHAH, YWHAQ, YWHAZ, YY1, ZAP70, ZBTB16, ZBTB17, ZFP36, ZFYVE9, ZMYM2, ZMYM3, ZNF165, ZNF24, ZNF408, ZNRD2, ZRSR2, ZYX

Column: 1752-0509-4-104-S3.XLS-SuppTable2_txt-Gene
Caption: silencing. Using copy-number and sequencing data of a large cohort of 171 breast tumours (**3**)  Additional file 3Relation of differential entropy to patterns of differential loss and gain in breast tumours. For the top 200 genes showing the most significant entropy changes, we provide the frequencies of genomic copy-number gain and loss across 171 breast tumours [31], stratified according to whether primary tumours metastasized (DM) or not (NoDM). The differential gains and losses are also provided in table. NA indicates that that gene had no oligo representation on the array  Click here for file
Genes (199): ACTN1, ACTR2, ACTR3, ACVR1, ACVR2B, ANKRD28, APEX1, APOE, ATM, ATN1, BACE1, BAG1, BAG6, BCL10, BCL2, BCL2L1, BSG, BTBD2, CALR, CAPRIN1, CARM1, CASP1, CASP3, CAV1, CBX4, CBX8, CCNB1, CCNH, CD28, CD3E, CDC20, CDKN2A, CEBPB, CHD4, CLP1, COIL, COXFA4L2, CSK, CTNNB1, CTSG, DCTN1, DDR1, DNAJA3, DNMT1, DRD2, EFEMP2, EHMT2, EIF3E, EMD, EWSR1, EZR, FANCC, FAS, FASLG, FBL, FBLN2, FLNA, FN1, FOS, FOXO3, GEMIN4, GHR, GMNN, GNAZ, GNB3, GNG11, GZMB, HGS, HLA-B, HLA-C, HMGA1, HRAS, ID1, ID3, IGF1, IGFBP7, IKBKB, IL2RB, IRS1, ITPR1, KAT5, KIF1B, KNG1, KRT15, KRT18, LAMB1, LCK, LEPR, LRP2, LRRC41, MAD2L1, MAP2K2, MAPK14, MAPT, MAX, MCM7, MDFI, MED4, MED6, MEIS1, MMP2, MSN, MTA1, MYBL2, MYLK, NCOA6, NDC80, NFKB2, NFKBIA, NFKBIE, NOTCH1, NR3C1, NUAK1, NUMB, NUP153, PARP1, PCF11, PLCG1, PLCG2, PNMA2, POLR1E, POLR2H, PRKACA, PRKAR1A, PRKCB, PRKCD, PRRC2A, PRSS23, PSMC1, PTBP1, PTPN6, PTPRC, QKI, RAB11A, RAB27A, RAB4A, RAC2, RALGDS, RB1, RBL2, RBX1, RELA, RGS3, RPA1, RPL30, RPL4, SF3A1, SF3A2, SF3B3, SGK1, SHBG, SHC1, SMAD2, SMAD3, SMARCA2, SMARCC1, SMNDC1, SMURF2, SNAP23, SNX1, SOS1, SPAG9, SPARC, SREBF2, SREK1, SRSF1, STAT1, STAT3, STRN4, STUB1, SUMO1, SUV39H1, TAF12, TAF5L, TAF6, TAF7, TAF9, TLR2, TLR4, TNFRSF1B, TNIP1, TNNT1, TP53, TP53BP2, TRAF1, TRIM27, TSC1, TSC2, TUBA4A, TUBB, U2AF2, VIM, WWP1, YWHAB, YWHAZ, ZAP70, ZBTB16, ZFYVE9, ZRSR2
